Source: Rummagene, which extracts columns of genes from supplementary tables. Genes are given as human symbols even where the study used another organism, and not in the table's order.

Genes (10): FAU, HTR1E, RPS21, RPS23, RPS24, RPS25, RPS26, RPS27, RPS28, RPS29
Column: jamanetwopen-e2424793-s001.pdf-1-S32

Genes (9): FAU, HTR1E, RPS23, RPS24, RPS25, RPS26, RPS27, RPS28, RPS29
Column: jamanetwopen-e2424793-s001.pdf-6-S32

Genes (7): RPS13, RPS15, RPS16, RPS17, RPS18, RPS19, RPS20
Column: jamanetwopen-e2424793-s001.pdf-7-S21

Paper: PMC11322847
